Paper: PMC7435268
Source: Rummagene, which extracts columns of genes from supplementary tables. Genes are given as human symbols even where the study used another organism, and not in the table's order.

Column: 41598_2020_Article_70902.nxml--Gene_abbreviation
Caption: PCR experiment. It is considered that a slope of the regression curve between − **3**  PCR primer efficiencies used in Real-time qPCR assaysOxidative stressSOD1CATHSP70HIF1AExposure to xenobioticsCYP1A1CYP3ARXRA X2AHRApoptosis/necrosisBcl-XBAXCASP3Gadd45ATNF-αImmune activation/inflammationIL6HLA-DRALipid metabolismPPARAPPARGHousekeepingL13aEF1GAPDH
Genes (14): PPARA, CAT, SOD1, HIF1A, CYP1A1, BCL2L1, IL6, AHR, BAX, CYP3A4, GAPDH, PPARG, HSPA1A, CASP3

Column: 41598_2020_Article_70902.nxml--Genes_and_pathways
Genes (15): HIF1A, HSPA1A, AHR, HLA-DRA, PPARG, BCL2L1, GAPDH, IL6, CYP1A1, CYP3A4, BAX, CASP3, PPARA, CAT, SOD1
